Paper: PMC4899691
Gene lists read by software from the paper's tables and supplementary files (Rummagene). Names were converted to human gene symbols, whatever the organism studied; row order is not kept.

Column: srep27414-s2.xls-Inflammation_seeds-Symbol
Caption: Supplementary Dataset 1
Genes (455): A2M, ABCA1, ABCB1, ABCB4, ABCG5, ABO, ACACB, ACKR1, ADD1, ADH1B, ADH1C, ADIPOR1, ADIPOR2, ADM, ADRB2, ADRB3, AGT, AGTR1, AHSG, AIF1, AKT1, ALDH2, ALDOB, ALOX5, ALOX5AP, APCS, APEX1, APOA1, APOA2, APOB, APOC1, APOC3, APOC4, APOE, APOF, APOH, APOL1, APOM, AR, ARG1, ATG16L1, ATP8B1, BACH2, BAG6, BDNF, BPI, BRAP, C2, C3, C4A, C4B, C5, CABIN1, CARD8, CARD9, CASP1, CASP10, CASP3, CASP4, CASP6, CASP8, CASP9, CAT, CBS, CBY1, CCL11, CCL2, CCL21, CCL3, CCL4, CCL5, CCL7, CCL8, CCND1, CCR1, CCR2, CCR5, CCR6, CD14, CD36, CD3E, CD40LG, CD55, CD58, CD74, CD81, CD86, CDH1, CDKN1A, CDKN1B, CDKN2A, CDKN2B, CETP, CFB, CFH, CHUK, CLEC16A, CLEC7A, COL13A1, COL1A1, COL1A2, COL3A1, COL4A1, COL5A1, COL5A2, COMT, CPB2, CRH, CRHBP, CRP, CSF2, CSF3, CX3CR1, CXCL12, CXCL2, CXCL3, CXCL5, CXCL8, CXCR2, CYBA, CYBB, CYP1A2, CYP2B6, CYP2C19, CYP2C8, CYP2C9, CYP2D6, CYP2E1, CYP2J2, CYP3A4, CYP3A5, CYP4F3, DDAH2, DDC, DEFB1, DHCR7, DHFR, DLG5, DUSP1, DUSP2, EDN1, EGFR, EGR1, ENPP1, EP300, EPHX1, EPHX2, ERAP1, ERAP2, F13A1, F2, F2R, F5, F7, FAAH, FABP4, FADS2, FAS, FCAR, FCER1A, FCGR2A, FCGR2B, FCGR3A, FCGR3B, FGA, FGB, FGG, FGL1, FLG, FMO3, FOXP3, FPR1, FTO, FYN, GAD1, GC, GCKR, GDF15, GGT1, GH1, GPX1, GRAP2, GSDMB, GSTA1, GSTM1, GSTO1, GSTP1, GSTT1, HABP2, HBA1, HBB, HCK, HIF1A, HLA-A, HLA-B, HLA-C, HLA-DPB1, HLA-DQA1, HLA-DQB1, HLA-DRA, HLA-DRB1, HLA-DRB3, HLA-DRB4, HLA-DRB5, HLA-G, HMGB1, HMOX1, HNF4A, HNMT, HP, HPSE, HSD11B1, HSPA14, HSPA1A, HSPA1B, HSPA4, HSPA6, ICAM1, IFI27, IFI30, IFIH1, IFNAR2, IFNGR1, IFNGR2, IGF1, IGF2, IGF2R, IGFBP3, IKBKB, IL10RA, IL10RB, IL12RB1, IL15, IL16, IL17RA, IL18R1, IL18RAP, IL1A, IL1B, IL1R1, IL1R2, IL1RN, IL2RB, IL33R, IL4R, IL6, IL6R, IL6ST, IL7R, INSR, IRAK1, IRAK3, IRAK4, IRF1, IRF5, IRF8, IRS1, IRS2, ITGA2B, ITGA4, ITGAL, ITGAM, ITGB1, JAK2, KDR, KLF12, KRAS, LBP, LCAT, LDLR, LEPR, LGALS3, LIPC, LIPG, LMAN1, LPA, LPL, LST1, LTA4H, LTB4R, LTBP2, MAL, MAP3K7, MAPK1, MAPK14, MASP2, MBL2, MEFV, MICA, MIF, MMP1, MMP14, MMP2, MMP3, MSH2, MT2A, MTHFD1, MTR, MTRR, MTTP, MUC1, MX1, MYD88, MYO9B, NAMPT, NAT1, NBN, NCF2, NCF4, NFE2L2, NFKB1, NFKB2, NFKBIA, NFKBIE, NHERF1, NLRP1, NLRP3, NOD1, NOD2, NQO1, NR1H2, NR1H3, NR3C1, OXT, P2RX7, PADI4, PAFAH1B1, PARP1, PDCD1, PDE4D, PECAM1, PGRMC1, PGRMC2, PIK3CA, PIK3CB, PIK3CD, PIK3CG, PIK3R1, PLA2G4A, PLA2G7, PLAT, PLAU, PLAUR, PLCB2, PLCB3, PLG, PMS1, PNPLA3, PON1, PON2, PON3, POU2F1, PRKAA1, PRKCQ, PROC, PROCR, PRODH, PROS1, PROZ, PRRC2A, PSMA6, PTEN, PTGER2, PTGER4, PTGES, PTGIS, PTGS1, PTGS2, PTK2B, PTPN2, PTPN22, RAC1, RAC2, RAD52, RAF1, REL, RETN, RHOA, RHOC, RIGI, RIPK1, RNASEL, RORA, RXRA, SAA1, SAA2, SCARB1, SELL, SELPLG, SERPINA1, SERPINA3, SERPINC1, SERPINE1, SERPING1, SERPINH1, SH2B3, SLC11A1, SLC22A4, SMAD3, SOD1, SOD2, SP110, SPARC, SRD5A2, STAT1, STAT3, STAT4, STAT5A, SUMO4, SYK, TAP1, TBX21, TBXAS1, TCF7, TCF7L2, TCN2, TFPI, TGFB1, TGFB2, TGFBR2, TGFBR3, THBS1, TIMP1, TIMP2, TIMP3, TLR1, TLR2, TLR4, TLR5, TLR6, TLR7, TLR8, TNFAIP3, TNFAIP6, TNFRSF1A, TNFRSF1B, TNFSF14, TNFSF4, TOLLIP, TP53, TRADD, TRAF1, TRAF5, TREM1, TYK2, UBASH3A, UCP2, UGT1A1, UGT1A6, VCAM1, VDR, VEGFA, VIPR1, VKORC1, VTN

Column: srep27414-s2.xls-Thrombosis_seeds-Symbol
Caption: Supplementary Dataset 1
Genes (158): ABCA1, ABCB1, ABO, ADD1, ADRB3, AGT, AHCY, ANXA5, APOA1, APOA4, APOB, APOC1, APOC2, APOC3, APOC4, APOE, APOH, ARHGEF10, BDKRB2, BHMT, BHMT2, C3, C5, CALU, CBS, CCL11, CCL2, CCL5, CCR2, CCR5, CD14, CD36, CETP, CFH, CLEC4M, COMT, CPB2, CRP, CSF2, CX3CR1, CXCL12, CXCL8, CYBA, CYP1A2, CYP2B6, CYP2C19, CYP2C9, CYP2D6, CYP3A4, CYP4F2, DHFR, EDEM2, EPHX1, F11, F12, F13A1, F2, F2R, F5, F7, F9, FCGR2A, FCGR3A, FGA, FGB, FGG, FTO, GC, GCKR, GGCX, GSTM1, HABP2, HBB, HLA-A, HLA-B, HLA-DPB1, HLA-DQB1, HLA-DRB1, HLA-DRB3, HLA-DRB4, HMOX1, HP, HRG, HSPA1A, HSPA1B, ICAM1, IL1A, IL1B, IL1R1, IL4R, IL6, IL6R, IRF1, IRF5, ITGA2B, JAK2, KLKB1, KNG1, LIPC, LIPG, LMNA, LPA, LRP1, MBL2, MGP, MMP1, MMP2, MMP3, MTHFD1, MTR, MTRR, NOS2, NPM1, NQO1, NR1H3, P2RY1, PARP1, PECAM1, PLA2G7, PLG, PON1, PON2, PROC, PROZ, PTGER2, PTGS1, PTGS2, PTPN22, SELL, SELPLG, SERPINA1, SERPINA10, SERPINC1, SERPINE1, SLC19A1, SLC22A4, STX2, TAF1, TCF7, TCN2, TF, TFPI, TGFB1, THBS1, THBS2, TIMP2, TLR4, TNFRSF1A, TNFRSF1B, TNFSF4, TYMS, UCP2, VCAM1, VDR, VEGFA, VHL, VKORC1, VTN

Column: srep27414-s2.xls-Fibrosis_seeds-Symbol
Caption: Supplementary Dataset 1
Genes (104): ABCB1, ABCC1, ABO, AGT, ALDH2, AP3S2, APEX1, APOC3, APOE, ATM, BRCA1, CAV1, CCL11, CCL2, CCL8, CCN2, CCR5, CD14, CDKN1A, CHUK, COL1A1, CTNNB1, CX3CR1, CXCL8, CYP2C19, CYP2D6, CYP2E1, CYP2R1, DEFB1, DHCR7, ERCC2, F2, F5, FAS, FCGR2A, FCGR3B, GC, GCKR, GSTM1, GSTM3, GSTP1, GSTT1, HLA-A, HLA-B, HLA-C, HLA-DPB1, HLA-DQB1, HLA-DRB1, HLA-DRB5, HMOX1, ICAM1, IFNGR1, IL10RA, IL1A, IL1B, IL1R1, IL4R, IL6, IRAK1, IRF5, ITPA, JAK2, KRT18, KRT8, LOX, MBL2, MIF, MMP1, MMP2, MMP3, MTTP, NAT2, NOD2, NOS2, OAS1, P2RY2, PNPLA3, PTGS2, PTX3, SCNN1G, SERPINA1, SERPINE1, SLC11A1, SOD2, STAT1, STAT4, STN1, TGFB1, TGFB2, TGFBR2, TGFBR3, TIMP1, TIMP2, TIMP3, TLR2, TLR4, TLR5, TLR7, TNFRSF1B, UGT1A1, VDR, VEGFA, XRCC1, XRCC3

Column: srep27414-s3.xls-modules_crosstalk-Symbol
Caption: Supplementary Dataset 2
Genes (526): ABCB1, ABI1, ABL1, ABL2, ABO, ACTA1, ACTB, ACTG1, ACTN4, ADD1, ADD2, ADD3, ADRB2, AGT, AGTR1, AKT1, AKT2, AKT3, ALK, ANXA1, ANXA2, APLP2, APOC3, APOE, APP, AR, ARHGAP32, ARRB1, ARRB2, ASAP1, ASAP2, ATF2, ATP5F1A, AXL, BAD, BAG1, BAG2, BCAR1, BCL10, BCL2, BCL3, BCR, BDKRB2, BID, BLK, BLNK, BMX, BRAF, BRCA1, BTK, C1QBP, CAD, CALM1, CALM2, CALM3, CAMK2A, CAMK2D, CAMK2G, CANX, CARD11, CASP3, CASP8, CAV1, CBL, CBLB, CCL11, CCL2, CCL5, CCNB1, CCND1, CCND3, CCR2, CCR5, CD14, CD19, CD22, CD247, CD3E, CD3G, CD4, CD44, CD5, CD79A, CD79B, CDC25B, CDC37, CDH1, CDH2, CDK1, CDK4, CDK5, CDK6, CDK7, CDK9, CDKN1A, CDKN1B, CEBPA, CEBPB, CFLAR, CFTR, CHAT, CHEK1, CHUK, CISH, CLTC, CNP, COL1A1, COPS5, CREB1, CREBBP, CRK, CRKL, CSF1R, CSF2RB, CSF3R, CSK, CSNK1A1, CSNK2A1, CSNK2A2, CSNK2B, CTNNB1, CTNND1, CTTN, CX3CR1, CXCL8, CXCR4, CYP2C19, CYP2D6, CYTH2, DAB2, DAPP1, DNAJA1, DNM1, DOK1, DOK4, DUSP1, DUSP15, EEF2K, EFS, EGFR, EGR1, EIF2AK2, EIF3I, ELK1, ENO1, EP300, EPB41L2, EPHB2, EPOR, ERBB2, ERBB3, ERBB4, ESR1, ETS1, EZR, F2, F3, F5, FADD, FAS, FASLG, FCGR2A, FCGR2B, FCGR2C, FER, FES, FGA, FGFR1, FGR, FKBP5, FLNA, FLT1, FN1, FOS, FOXO1, FOXO3, FRS2, FSCN1, FYN, GAB1, GAB2, GABRB1, GAPDH, GC, GCKR, GFAP, GFPT1, GHR, GJB1, GMFB, GNA15, GRAP, GRAP2, GRB10, GRB2, GRB7, GRIA1, GRIA4, GRIN1, GRIN2B, GRK2, GSK3A, GSK3B, GSN, GSTM1, HAND1, HCK, HES1, HLA-A, HLA-B, HLA-DPB1, HLA-DQB1, HLA-DRB1, HMGN1, HMOX1, HNRNPD, HRAS, HSF1, HSP90AA1, HSP90AB1, HSPA1A, HSPA1L, HSPA4, HSPA5, HSPA6, HSPA8, HSPA9, HSPB1, HSPB8, HSPD1, ICAM1, IFNAR1, IGF1R, IGFBP3, IKBKB, IKBKG, IL1A, IL1B, IL1R1, IL2RA, IL2RB, IL2RG, IL4R, IL6, IL6ST, IL7R, INPP5D, INPPL1, INSR, IQGAP1, IRAK1, IRF5, IRS1, IRS2, IRS4, ITGAV, ITGB1, ITGB2, ITGB3, ITK, ITPKA, JAK1, JAK2, JAK3, JUN, JUP, KDR, KHDRBS1, KIT, KLF5, KPNA3, KPNB1, KRT18, KRT8, LAT, LAT2, LCK, LCP2, LIFR, LMNA, LMNB1, LRPPRC, LYN, MAP2K1, MAP2K4, MAP3K1, MAP3K14, MAP3K3, MAP3K5, MAP3K7, MAP3K8, MAP4K1, MAPK1, MAPK10, MAPK11, MAPK12, MAPK13, MAPK14, MAPK3, MAPK4, MAPK6, MAPK7, MAPK8, MAPK9, MAPKAPK2, MAPKAPK5, MAPT, MBL2, MDM2, MDM4, MEF2C, MEPE, MET, MME, MMP1, MMP2, MMP3, MSN, MST1R, MUC1, MYB, MYH10, MYH9, MYL6, MYLK, MYO6, MYOD1, NCF1, NCF4, NCK1, NCOA1, NCOA2, NCOA3, NCOA6, NCOR2, NEDD9, NF2, NFATC4, NFE2L2, NFKB1, NFKB2, NFKBIA, NFKBIB, NFKBIE, NGFR, NHERF1, NKX2-1, NOS1, NOS2, NOS3, NPM1, NR3C1, NRGN, NTRK1, OPRD1, PAG1, PAK1, PAK2, PARP1, PDGFRA, PDGFRB, PDPK1, PEA15, PEBP1, PECAM1, PIK3CA, PIK3R1, PIK3R2, PIK3R3, PKD1, PLA2G4A, PLAUR, PLCG1, PLCG2, PLD2, POU2F1, PPARA, PPM1B, PRKACA, PRKACB, PRKACG, PRKCA, PRKCB, PRKCD, PRKCE, PRKCG, PRKCH, PRKCI, PRKCQ, PRKCZ, PRKD1, PRKDC, PSEN1, PTEN, PTGER4, PTGES3, PTGS2, PTK2, PTK2B, PTPN1, PTPN11, PTPN12, PTPN2, PTPN22, PTPN6, PTPRB, PTPRC, PTPRG, PTPRJ, PTPRK, PTPRO, PXN, RAC1, RACK1, RAF1, RANBP9, RAPGEF1, RARA, RASA1, RB1, RCAN1, REL, RELA, RELB, RET, RGS19, RHOA, RIPK1, RIPK2, RIPK3, RPS27A, RPS6KA1, RPS6KA2, RPS6KA3, RPS6KA5, RPS6KB1, RPS6KB2, RRAD, RUNX1, RXRA, SDC2, SERPINA1, SERPINE1, SH2B1, SH2B2, SH2B3, SH3BP2, SH3KBP1, SHANK3, SHB, SHC1, SLC9A1, SMAD3, SMAD4, SNCA, SOCS1, SOCS3, SOS1, SOS2, SP1, SPTAN1, SPTBN1, SRC, SRF, STAT1, STAT3, STAT5A, STAT5B, STIP1, STMN1, STUB1, SYK, SYN1, TAB1, TAB2, TANK, TBK1, TCF3, TEC, TEK, TGFB1, TGM2, TH, TIMM50, TIMP1, TIMP2, TLN1, TLR4, TNFRSF10B, TNFRSF1A, TNFRSF1B, TOP2A, TP53, TRADD, TRAF2, TRAF6, TSC1, TSC2, TUBA3C, TUBA3D, TUBB, TUBB2B, TUBB4A, TXN, TYK2, UBA52, UBB, UBC, VAV1, VAV2, VAV3, VDAC1, VDR, VEGFA, VIM, VTN, WAS, XK, YES1, YWHAB, YWHAE, YWHAG, YWHAQ, YWHAZ, ZAP70, ZFP36
